Paper: PMC5516860
Gene lists read by software from the paper's tables and supplementary files (Rummagene). Names were converted to human gene symbols, whatever the organism studied; row order is not kept.

Column: npjsba201632-s4.xls-Standard_DEG_analysis-Gene_Name
Caption: Click here for additional data file
Genes (769): SSR2, MOB3C, COL11A1, PYM1, MAPK1, SLC25A34, GSN, ATIC, YME1L1, VHL, PLAGL1, APEX2, FOXN3, DPYSL2, ARHGAP12, ZDHHC17, KDELR2, PGM5, CNN1, RAB8A, ZRANB2, PSMD14, CEP44, ENOPH1, MCRIP2, SMYD3, KLHL3, CRK, FAAP20, ACACB, PSENEN, ASB1, CYYR1, COP1, MAD2L2, PPARGC1A, ZBTB20, HOXA2, LSM4, DYNLL1, SLIT3, SMAD3, ANTKMT, COMP, LDB2, VPS28, COBLL1, FAM174C, EMP1, ZNF106, LTBP4, TRUB1, FERMT2, CAPRIN2, NPHP3, ADGRA2, AP2S1, DICER1, ATOH8, PGLS, HYLS1, SENP7, AIDA, ADD1, LMNB2, H2BC12, HOPX, SON, CBX7, GAPDH, TUBA1B, MMP11, ADCY4, CNPY3, KLF4, SNTB2, PLPP3, UBE2C, PRICKLE2, MAD2L1BP, STAMBP, KPNA2, ABHD16A, IGFBP6, RAPGEF3, SPRY1, ELMOD2, KLF11, N4BP2L1, ABLIM1, TDRD10, CNOT9, GRK5, EIF4B, PEX13, LRFN5, DNAAF9, MR1, CDC42SE2, GNG5, TIPRL, REV1, FBXO11, ZMAT5, RNF38, TMEM147, COX8A, ABHD18, ANKAR, ATN1, GPC3, EFCAB11, GSTM2, TK1, FAR1, IFT56, TNRC6B, NKTR, ARGLU1, DENND2B, EFCAB14, CLASP1, TMEM248, RPN1, TIMP1, FNBP4, AKR1A1, THAP4, COA6, SHANK3, CCNL1, BBS7, WDR19, MTURN, COL10A1, EIF2AK1, PPIP5K1, TUBB, PDCD6IP, ARMC10, DMTF1, ARAP3, LIMCH1, PTGES2, ENGASE, CTHRC1, CFD, ADCY3, MGAT4A, LGALS3, CLCN6, NOP10, TPM3, CFAP69, TCEA1, MKLN1, RACGAP1, BROX, ZWINT, PER2, RBM25, STAT5B, TPI1, SLC25A5, CCDC14, GABBR1, PNISR, RGMA, ADH1A, PDLIM7, CAVIN1, SRSF6, ERGIC1, FLYWCH2, ZDHHC9, VPS16, PFN1, AFF1, TRIP12, PELI1, CASP8, TFB2M, COPS8, GALK2, CDC123, SAE1, NOTCH1, NUAK2, MANEA, EIF4E2, VPS13A, GRB10, RBM5, EPHA2, BCL6, ARID5B, TRIM11, WASF3, METTL13, SNX1, POC1A, TIMM17B, TXNDC5, PCOLCE2, STARD13, PRKAA1, ATL3, SUZ12, N4BP2L2, RYK, GEMIN6, PROS1, MAP3K7, CDK4, DIXDC1, KATNAL1, ABCA9, COMMD10, ZBTB4, ZFP36, MRPL51, POLDIP3, PHF3, NDEL1, RBM33, PRDX1, ARPC3, DHRS12, SH3D19, ARHGEF10, SNRPB, ENTPD1, MANF, LRRC15, MTMR9, TRIM32, DPAGT1, HOXA4, PAQR4, SNX5, C3orf38, CAV1, EDEM2, SRP9, ZNRD2, PLIN4, UBE2G2, MYO9A, LYVE1, SFRP1, PYCR1, TMEM160, RGS19, SMIM29, MPRIP, KLF6, AGTRAP, NDUFB11, PREPL, ALG13, TXLNG, VPS41, INTS4, EPRS1, H2AZ1, MRPL14, BABAM2, USP34, AGAP1, SNRK, SNRPC, NANS, BCAP29, COPB2, FN1, ABCA6, ZDHHC12, CXCL2, NTMT1, BRMS1, SRSF5, LAGE3, STX12, PDE2A, HECTD1, FBXO33, KLHL29, TBCC, H2AX, APCDD1, BTAF1, ASF1B, SLBP, AKAP13, PKM, MAN2C1, CCSER2, ROBO3, TWSG1, LRCH3, PCLAF, PHF2, IDE, TNRC6A, CENPT, MMGT1, DYNC1LI2, ELF2, ATP9A, CHD9, ATP6V0B, BGN, DENND2D, TYMS, CLMP, CIAO2A, BRI3BP, TACC1, CKS2, BIN3, TLE4, ZSCAN32, TPP2, TOR1A, GFUS, ATP6V0E1, HMBOX1, MIB2, SORBS1, PMPCB, ACP1, SCARA5, GOLGA6L4, CAPN11, TMEM9, UBE2T, LIMS2, ZNF124, LAMTOR1, OTULIN, DAAM2, FLAD1, PPP1R15A, NDRG2, SLC50A1, TASOR, NUP50, TENT4A, M6PR, RNF187, PSMA5, NLGN1, DNAJB14, UBE2L6, KDELR3, CDKN3, MAFF, TUBGCP6, CRYZL1, CAVIN2, FHIP2A, RAB2B, ZDHHC16, WDR12, LCAT, SAA1, TXNDC17, RGS10, TARDBP, TWF1, GJB2, FEN1, ZNF514, INTS14, NUSAP1, C19orf53, VAMP8, CENPL, SPRY2, MME, EBLN2, NR3C2, SLC39A3, MYOM1, CRYAB, CXorf38, POLA2, PTTG1, IGSF10, MGAT2, HLF, HOXA5, IQCN, RNASEH2A, SPG21, SPCS3, DENND2A, NPIPB11, SMC4, CCNB2, EBF1, USP24, WDR27, RMDN1, PPP2R5C, NUDT22, TNPO1, C1QTNF6, CACHD1, DCBLD2, SNRNP25, INTU, IL11RA, LYPLA2, EHBP1, ARF4, NOMO3, LAMP2, HMMR, MLH1, CYB561D2, AMT, PPIH, METTL26, UBE2K, AQP1, FBXO28, FXYD1, DPT, SLC25A40, ECRG4, VEGFD, PLEKHB2, CTNND1, ACTL6A, VIP, DTYMK, CCDC178, MAGED1, ROCK2, CUTA, CAPRIN1, SCAND1, CDKN1C, TMEM245, KMT2A, PLSCR4, ARB2A, RPL26L1, PAGR1, TIMP3, VOPP1, FOSB, PGAM4, CC2D2A, SPTBN1, BUB1, KNOP1, PHKA2, FOXO1, CDCA5, ESYT2, CALCOCO1, NAIP, MAMDC2, GBA1, GNRH1, PAFAH1B3, BUD31, LMOD1, HSF2BP, DLC1, KIF20A, FBLN5, TBCB, GDF10, PELI2, RRP36, OXR1, PSMA1, CNIH1, DIP2C, ADAMTS5, OSBPL1A, SLC30A6, PDGFD, NAXE, CTBS, UBE2D3, SPRTN, ZBTB16, ANKRD12, HSD17B6, DAP, PSMB4, PLAUR, RECK, SLC35A2, SYNM, CXCR4, CSNK1G3, CFL1, ANAPC4, SLC61A1, COPG1, CPED1, PARP6, DRAP1, G3BP1, VAMP4, RBPMS, UACA, ZNF426, RERE, ABL1, GAN, LONRF1, EGFLAM, FIBP, TSPYL2, NUDT5, TCTN3, PRC1, TAF12, ZYG11B, SUN1, GPR68, STAG1, EPSTI1, ZC3H12B, MTFP1, KCTD9, TMED4, CDC14B, ARHGAP20, TMOD1, AHNAK, CA4, SCAMP1, CSTF2, USP21, TBC1D4, CHCHD1, YIF1B, SLC25A24, ITSN1, ADGRA3, OGT, MRPL42, GPR137, WDR1, RNF181, UCHL5, ACADVL, TFPT, RBM6, ATG3, HDGF, VKORC1, DDX39A, SASH1, EIPR1, ZNF668, ATP5IF1, EBF3, BPNT1, ELOB, PAXBP1, CCDC167, TACC3, DIAPH2, TGIF1, UQCRQ, UXT, FAM91A1, RITA1, FBXO22, ATXN2, EIF1, SVEP1, RIT1, SEPHS2, BAZ2B, ZNF219, FHL1, PIGC, SEC24B, TRAPPC5, MARK3, RNF150, ZHX3, HK1, JUN, MON2, MRPL3, ARHGAP21, SEMA6A, CLDN5, CCDC50, JTB, BCL7C, GRB2, NAB1, SEC23B, RUNX1T1, HM13, MRPS34, RBM18, CDC20, ZNF622, EGR1, CHLSN, SLC52A2, ZNF518A, CLIC4, ABI3BP, SLC35B1, PPFIBP1, PSMC4, DAP3, WASF2, GATC, CAMSAP2, ARHGEF6, PPM1A, TGFBR3, ZNF213, PGAP1, KANK1, SF3B4, ATOX1, PCF11, STOX2, MRPL35, STARD7, RAB11FIP2, CD47, ZWILCH, DNAH1, DDX3X, PPP1R14A, RPA4, PPHLN1, ADAMTS1, ADGRF5, MAN2A2, PPM1G, COMMD4, MELK, CRYGS, PAMR1, NCBP2, RALY, EXOSC1, TRIM33, SQLE, VPS72, SLC9A8, RYR3, TAF10, ADHFE1, KLF9, TNS2, TRPC1, LY86, TBCE, PLGRKT, ST6GALNAC6, LAMP5, SPTLC1, NDUFC1, EIF6, PLPP1, DPM2, CDK5, TAPBP, PPP1R14B, COX16, RFC2, UTP14A, SNRPB2, DPY19L2, SLC25A27, FAXDC2, HEATR5B, EOGT, FGF2, OST4, NFIA, NREP, MYADM, NFIB, SCAMP3, FAM184A, ADIPOR1, NIPA2, SYNE3, AIMP2, HAS3, UBE2G1, PLEKHH2, UBFD1, AP1S1, ADCY6, ZNF121, NTRK2, TGFBR2, DCTPP1, GABARAPL1, RPUSD1, PLEKHF2, CHMP5, PGAM1, VAPA, ARIH2, MTX1, WDR11, WAPL, IFRD1, PDCL3, WDR86, SSBP1, XPO4, FAM13A, TSC1, MARK1, DYNLT2B, FAM13B, MAD2L1, GAPT, CDK1, TOP2A, PDSS2, MAOA, ACTR1B, PRNP, COPE, PPP1CA, SAR1B, ENTREP1, BOLA3, KIAA1217, PDE9A, ATF6, VAMP2, DNAJC3, TMEM259, ECE2, ADH1C, RPA3, TAF1C, NECTIN2, CAPN3, ZNF471, RING1, CSNK2A1, ABCA8, YIPF1, CASP2, SF3B1, LOXL4, PTPN11, DCUN1D4, POLR3K, MEA1, UQCC4, EPS15, PAFAH1B1, PYCARD
